Gene lists read by software from the paper's tables and supplementary files (Rummagene). Names were converted to human gene symbols, whatever the organism studied; row order is not kept.

Genes (396): CFL1, FAU, ALB, FLNB, H4C2, KRT7, H2BC9, CCT7, RPS17, MYL6, PCBP2, SRSF7, KRT5, RPL14, HNRNPR, NME1-NME2, DES, H2AC16, NUCLEOLIN, RPS7, CCT8, HNRNPD, KRT18, MYL12B, NEFH, H4C4, ACTG1, H3C1, MYH9, IRS4, TUBA3E, RPS5, H2BC15, KRT24, H1-1, HNRNPA0, RPL24, HSPA1A, CLTC, ENO2, RPS3A, SNRPD3, H2AC6, RPL7A, KRT27, CMBL, YWHAB, EEF1B2, H4C8, POTEF, EEF1G, KRT16, SET, KRT4, SLC25A5, RPL31, EIF4B, RPL26, RBM10, RPS18, H2AC13, H2BC11, H2BC18, RPL38, RPS28, HNRNPF, YWHAE, H4C12, PFN1, NPM1, KRT8, RPL35, PPIA, RPL10A, DSP, H4C3, TRIM21, C1QBP, MATR3, SRSF2, SPTBN1, PRPH, H2AC14, DDX6, KRT77, H2AC20, H4C1, EIF4A2, RBMXL1, H2AC15, H3C12, DHX9, RBMX, ACTBL2, VCP, RPS14, NME2, NAP1L1, DDX17, CCT2, FLNA, RPS12, RPL9, LDHB, ALDOA, ACTC1, RPL26L1, PABPC4, TUBB2B, H2AC7, CKB, XRCC6, RPS8, WDR77, H3C4, KRT73, KRT33B, SERBP1, H3C11, H2AX, ANXA2, H2AC4, SLC25A6, RPS19, TPM3, H3C10, THRAP3, KRT36, YWHAQ, RPS15, PHGDH, PRMT5, PTBP1, RPLP2, TUBA8, PUF60, TUBA4A, STK38L, EFTUD2, H2AC19, HNRNPA1L2, FLNC, MYH10, TRIM61, KRT25, TAGLN2, KRT37, RPL27, KRT15, H2AC17, EEF1A2, RPL13A, HSP90AA1, RPL7, HSPA1L, RPL12, H4C11, PCBP1, POTEI, YWHAZ, TUBA1C, GAPDH, RAN, HNRNPL, TAF15, SF3B3, HNRNPA1, RUVBL2, EIF4A3, RPS26, DDX3Y, BCLAF1, PRDX4, KRT1, PABPC1, HRNR, KRT76, ACTA2, EEF1A1, RPL10, TUBB2A, KRT9, MYL12A, LDHA, RPL17, UBC, RPL8, RPL5, SRSF3, RPL6, DDX21, TUBB3, PKM, SPTAN1, HNRNPC, SYNCRIP, ENO3, KRT2, PARP1, TUBB6, TUBB4B, KIF11, H3C13, CCT3, KRT6B, RPS27, RPS16, HNRNPK, SFPQ, DCD, MYH11, PRKDC, KRT75, H4C6, SNRPN, H2AC1, RPS4Y1, SF3B1, RPS6, EWSR1, HSPA1B, TRIM28, HSPA2, RPL15, H4C5, HNRNPA2B1, KRT38, PRPF31, H3C15, CCT4, TUBA1B, H3C7, H2AC18, KRT74, KPNB1, HNRNPDL, SUB1, KPNA2, RPS27A, SNRPD1, LUC7L2, STK38, EIF4A1, KRT84, H2BC17, YBX3, SRSF1, DHX15, RPS4Y2, TUBB, HSP90AB1, PCMT1, H1-6, RPS13, RPL23A, RCN2, EPRS1, RPL18, ENO1, EEF2, CLNS1A, ACTN4, RPS15A, CALM2, SNRPD2, PRDX1, KRT14, RPS9, TUBA3D, H4C14, UBA52, TUBAL3, RPL22, SLC25A31, TUBB1, KRT28, HNRNPA3, CALM3, HNRNPH1, H2AZ2, ILF3, TUBA1A, H4C16, RPS27L, RPS11, RBM39, H2BC26, KRT17, H3C6, CCT6A, KRT13, ACTA1, H2AC21, H2BC1, ERH, KRT6A, XRCC5, H2BC3, RPL3, ATP5F1A, HNRNPCL1, H4C15, PRDX6, RPSA, HSP90B1, H2AC11, DDX3X, ACTG2, TCP1, HNRNPH2, RPLP1, RBBP7, KRT79, PKLR, PCBP3, RPL13, H2AC12, RBBP4, SNRPB, KRT35, H2BC13, RPL11, EEF1D, KRT19, H3C14, H2AC25, H3C2, VIM, RPLP0, RPS10, CALM1, RPL27A, H2BC14, CCT5, YBX1, H1-2, RPS25, H3C3, H2AJ, TUBA3C, HSPA9, CAD, RPS23, ILF2, KRT6C, H1-3, KRT26, RPL21, KRT3, POTEJ, KRT10, HSPA8, RPL29, RPL23, H2AZ1, H2BC12, HNRNPAB, PRDX2, YBX2, H2BC21, KRT31, H2BC5, PPM1B, ALYREF, SKP1, PRPF8, HSPA5, H4C9, H3C8, HSPD1, RPS24, FUS, HNRNPM, FASN, ACTB, SLC25A4, UBB, H4C13, KRT32, DDX5, RPS20, ATP5F1B, KRT20, RPS3, TXN, FBL, H2AC8, CFL2, H1-4, HSPA6, RPS4X, RPL19, HNRNPU, RPL4, RPS2, NONO
Column: ppat.1010660.s011.xlsx-crapome_5-symbol
Caption: most frequently in all human samples (443 proteins occurring in the top 5th percentile, **S1 Table**)  Analyses of AP-MS data.(XLSX)  Click here for additional data file

Paper: PMC9273094
